Gene lists read by software from the paper's tables and supplementary files (Rummagene). Names were converted to human gene symbols, whatever the organism studied; row order is not kept.

Genes (44): RPL32 MMS19 COPE USO1 TMEM33 CNOT1 DDX18 MARS1 MTREX CSE1L ELP1 IARS1 PSMD13 LONP1 NPEPPS CNOT3 VPS18 SSRP1 HEATR1 FLCN RUVBL1 SNRNP200 HMGCR ETF1 FARSB SNRPD1 HUWE1 PSMC6 EIF3M PC WARS1 METAP2 RPS15 GART GCN1 SRP68 SPTLC1 ACLY EXOSC10 MDH2 COPB1 RAE1 PSMD1 NCAPG
Column: mmc5.xlsx-Common_to_BFC_and_FLCN-Unnamed_3
Caption: Table S4. List of co-purified proteins common to Fnp1/Bhd1 purifications in the fission yeast and FLCN purification in human cells (Laviollette et al., 2017) and associated Gene Ontology analyses, related to Tables S1 and S2

Paper: PMC8590082
